Paper: PMC2140153
Gene lists read by software from the paper's tables and supplementary files (Rummagene). Names were converted to human gene symbols, whatever the organism studied; row order is not kept.

Column: ijbsv04p0015.nxml--Gene_name
Caption: (with FDA approved drugs) based on number of interaction proteins are listed in Table **4**  List of genes with maximum (Top10) interaction partners and their characteristics. PPI=number of protein-protein interactions or # of interacting partners, # pathway = number of pathways a target is involved, # tissue = number of tissues a target is expressed, # of exons = gene architecture information for the target. FDA approved drug shows the list of FDA approved drugs available for the target. Targets may have more than one FDA approved drug available against them. Drugs are separated by ***EGFRARESR1NR3C1BCL2ABL1RARAPLGPDGFRBKIT
Genes (10): PLG, ESR1, ABL1, EGFR, NR3C1, BCL2, KIT, PDGFRB, AR, RARA
